Source: Rummagene, which extracts columns of genes from supplementary tables. Genes are given as human symbols even where the study used another organism, and not in the table's order.

Genes (1031): BUD31 PODN HEATR1 MYBBP1A NOMO1 ZC3H18 MYO1B DDX27 UBE3C CLCC1 GPC6 KRT23 EIF4EBP1 DPYD TMOD2 DHRS7B IRF2BP2 CALML5 DDX47 EMG1 CKMT1B NDUFB7 PC TCEAL4 PLVAP NMNAT1 MRGPRF C1orf198 TIMM8B SAA4 FBXO7 RAB3GAP1 PAF1 COPS7B CFAP20 NBN ISCU CYBRD1 FCGR2A CSNK1A1 MYO1F DCLK1 HMBS CD2BP2 PTX3 PAK3 ISG20 MOB1B STRN GATM KYAT3 RECK RNASE1 CAPN5 STING1 ACSS1 FXN NDUFS4 STRIP1 ATP2B3 ADA HABP2 HMGN2 MYO9B LPCAT2 RPL7L1 CHCHD5 PEX14 S100P PXN SH3GL2 CD34 FAHD2B MRPL53 KCNAB2 ATP5F1E ENPP1 MMRN1 LUC7L ABAT TRIOBP HDDC2 STK10 GSTA1 ITGA3 ZNF326 CPN2 HDHD5 CDH2 MIPEP HOPX CWC15 CCDC12 TMLHE ACYP2 RRAGB MIEN1 AASDHPPT NDUFC2 CACNA2D1 PTK2 MRRF MSRA PPOX MATN2 SDSL SGSH DGAT1 ANK2 GRWD1 TJP2 DMD SORL1 GLYR1 EFR3A COX17 STK25 NFS1 TBL3 NOMO2 CYP20A1 FBLIM1 ARAP1 SPART PLCD1 AKR1C4 PGAM5 FLYWCH2 MRPL44 IGFBP5 EXOSC2 S100A14 TCIRG1 TEX10 MAPRE2 SWAP70 ZNF512 SIGLEC1 HSPA12B CRAT SRP19 ARHGAP18 QTRT1 MPC2 BCHE GRIPAP1 CSTF2 LGALSL KIF5A ATL2 AOC1 PTPN12 SLFN5 PPP1R12C MRC1 LAGE3 SPARCL1 GPC4 RBM22 FADD BABAM1 BIN2 WRNIP1 CDK4 TRIP6 THTPA P3H4 METTL26 MGST2 AATF HAAO ACSL5 AZU1 SGCE HSPB7 FOLR2 PRKG1 FTSJ3 PODXL KHDRBS3 STAG2 ARHGEF7 DENND10 GPC1 HLA-DRB4 ABCD3 GIT1 DCAKD HPCA NLN SUN1 RSF1 ATAD3C YTHDF3 KCMF1 SEL1L THBS3 POLE3 VPS16 MAP1A TMBIM6 KDM3B RNF7 LSR SCIN ASF1A MTA1 PALM2AKAP2 CPXM1 MAMDC2 EIF4G3 ERC1 SLC2A14 MVD GDA ADAM10 TMEM65 TOP2A FCN3 GTF2F1 ACOT1 BLOC1S2 SELENOP ABCF3 ERBIN RFC4 AKR1C2 LIMS2 RANBP2 SLC25A20 STAT6 GBA1 EHHADH TACC1 CYBA RBM47 NELFCD LCMT1 GOSR1 SYNE2 RBBP9 NCKAP1L PIGR SLC39A14 GTF3C5 ITIH5 CAMK1 CXADR PM20D2 SYAP1 ACSS2 SPINT2 ZC3H4 AFAP1L2 ITGB5 GUCY1B1 GOLT1B SMTN PARP10 CKMT1A NUDT1 ATP6V1E2 BRCC3 GCSH SCYL1 HLA-DMB RABL3 COL6A6 TMT1B COPS7A PRP4K ABI2 WASL CAB39L CORO7 TSPYL5 MRPS27 CPOX MSR1 SH3GLB2 LAMTOR4 TMX2 F9 BTD RFC2 CRELD2 SNX17 SBSPON PYURF CTBS APP GTPBP4 RBKS NPL DYSF MMP14 MAP2K3 ERGIC2 THOC1 SLC75A1 POLDIP3 THBS4 WAS RAB3A PPP4R1 MFAP1 COG5 PLBD1 AFDN UBE2E3 PPP6R3 BLOC1S6 ATP2B2 STXBP1 TBC1D9B SERPINE2 UBE2D2 AGR3 MMP9 EGFR KRT72 MRPS17 F10 PLAUR NCSTN PTRHD1 ARPP19 RAB22A MIA3 ITGAM BRI3BP PRCC SRPK1 CROCC MRPL46 OPTN IBA57 HK3 L2HGDH PPP1R2 CSTF1 MMAB TRIM29 PRKCB AQP1 ITGA2 FDFT1 TANGO2 CLYBL LAS1L RPS6KA3 ADIPOQ USP9Y ANGPTL2 SLC27A3 POLR1C SFRP1 NDUFAF2 SLC16A3 RHOT2 ABCA8 FBN2 GADD45GIP1 SEC16A TXNRD2 APIP STARD10 RRAGD GPX7 RBM17 DLGAP4 PPP3CB ERLEC1 FN3K EPHX2 TMEM126A DCK IRAG1 UQCC2 PAPLN OLFM4 MAPK9 RANBP3 ADPGK THSD4 KIF2A MEAF6 HKDC1 CLIC3 SYNPO NDUFA11 MOB4 NCF2 PRPS1L1 RBM28 COPS9 AGO3 SRSF8 USP9X RPL29 PFKFB2 SLC25A10 MBD3 MTOR IRF3 APOF IKBKB SAA2 SLC44A1 ACE RELCH RIC8A EPDR1 LRRC57 NAGLU NEDD8 PPP1R12B CDK5 STAT5A EXOSC6 CBS NCBP3 MRPL40 THNSL1 ASH2L CERS2 EIF4EBP2 COX7A2L NOL6 NQO1 HMGN5 CUL4A NUP37 SUOX SLC27A1 AKT2 MMP8 UBA5 RABL6 LRRC1 NFKB2 FAM50A LANCL2 ATP4A PDCL3 DAB2 WASHC4 CHCHD2 PNKP WFS1 MISP PTPN23 LMO7 SMARCD2 PTPRF RBM42 GOLPH3L CENPV DHRS1 MRPL11 BTN3A3 NUDT3 SMARCE1 FCSK CCDC80 TNS2 PQBP1 STAM2 MEIS1 FDX1 SHBG GLTP GOLM2 PMPCA PTGDS DNAJB2 MT1G PARVB FAF1 PACS1 QSOX1 SPAG9 VPS26B VASN EBP EPM2AIP1 AMPD3 MOV10 CILP CYP1B1 RNASE2 PTPRA CCDC25 AGL IGF2BP3 RAB27B TMEM119 EXOC1 TMA7 SIN3A KLK6 TRIP10 TBC1D15 RBBP5 IFT27 EDC4 GTPBP1 ATXN3 NUFIP2 FBXO22 ZC3H14 RMDN3 SERPINA5 NUBPL SNAP29 MYADM PADI4 PPP2R5E PRPF4 CDC50A DOCK2 SLC25A22 MPRIP DSC2 TBL1X SKIC3 MTCH1 CPM PLRG1 L3HYPDH EPS8 KRT85 WASHC5 APPL2 SMARCC1 MRI1 CIB1 VPS35L CHCHD4 S100A12 CDC42EP4 EML3 RNF214 SIAE TRIM22 GPRC5A TRIM21 ACYP1 CLIP1 MMRN2 MGLL CMA1 VCAM1 HCCS GRN SIGMAR1 DNAJC7 GALNT1 ERAP2 ITM2B KRT12 UBXN6 RAI14 MSH6 LAMB3 RANBP6 BRD4 VPS37B BCL2L1 PTBP3 HYI LMF2 SMARCA4 B4GALT1 SYNM ARFGAP2 MAPRE3 SNTB1 WDR44 ATXN2L LAMC2 GET4 RPRD1A LIPA DCAF7 ASNS LOX IFI44 PDE12 LNPK F12 MCRIP1 WBP2 EXOC2 RAB4B SYNE1 RBX1 CDK2 UBE2O MPP1 HDAC6 PSMG1 MTHFD2 GIT2 LPA PDPR PIK3R4 STRN3 BAZ1B GAMT P3H3 STUB1 DOCK9 MAN1A1 ATRN CELF2 TRIM47 RBM15 MTREX GCLM EXOC5 CCDC50 MCEE CHI3L1 COMMD2 SGCD STAB1 KIF5C CD151 OGA ATL1 HDHD3 CHMP3 GYPA MRPS31 UBAC1 SLC4A2 RPP30 ARRB1 MRPS35 SEC24B SMARCA2 EHBP1L1 GIMAP1 ALPL ARMC1 RBM10 SRRM2 YME1L1 PRKCA HIP1 CNTN1 GSTA3 RBPMS FNBP1 PAX8 ITGA7 UFSP2 GGA1 MICAL1 SSC5D U2AF1L4 UBE3A MRPL41 ENPP6 CFHR3 DNAJC17 NADSYN1 SLC1A5 CD36 CIAO2B HSD17B8 PPP1R21 ITGA5 ABHD12 PPP2R5D NUP214 FAM114A2 ITGA2B RAB27A SFRP4 GSK3B ACAP2 THOC3 SORT1 BOLA2 FMNL1 EMILIN2 ANK3 NDUFB4 CAMP FECH HBS1L MFAP5 IK HEXIM1 EPS8L2 COQ9 SPINT1 EXOC7 PIGS ACSS3 LRRFIP2 MICOS10 ARHGAP45 AP1S1 UBE2C FCGBP CWF19L1 PCDH1 IRGQ POLR2A PPP1R11 FETUB CYP27A1 DPCD UBR4 S100B RDH13 LMAN2L COMMD3 DNAJC13 LAMA3 FSTL1 NAA50 CHLSN RABGAP1 BCKDHA CCDC22 NGFR SEC62 NCF4 ADISSP PES1 COLEC12 RDH14 UBE2G2 PAPSS2 USP10 CCNY PKLR PSMG4 ARMCX3 SH3BGRL2 AGA SYK EIF2B4 PSMG3 MVB12A CASP6 VAC14 GLDC LAD1 STAT5B NFIB PPIG ZC3H15 MSRB3 PPAT TBCD SLMAP TRIR NCK1 RTF2 ACTR10 PDS5A ABRAXAS2 GEMIN5 MRPL10 PACSIN3 DNAJB4 BABAM2 ROCK1 MAN2A1 IL16 LARP4B TXNL4A XTBD1 TFCP2 FKBP15 EVL ATPAF2 PPP4R3A ZNRD2 PPP6R1 LIPE PCID2 PF4 DHCR7 IGF2R MYO18A HBM GPD1 CLIC6 OGFR BPHL FYCO1 MRPL39 FCGR2B STX6 NFIC PPM1B NOL3 IRF9 SARS2 HTRA1 MELTF TBCC ELMO1 BAG2 MXRA5 TCEAL3 ALG5 HLA-DPA1 GBP5 BCKDHB SERPINA10 SSR3 TPD52L1 PPIE COXFA4L3 PPP1R18 POLR2D TTC38 DEPTOR UBE2E2 NUDT16 PROCR MEMO1 GSTA2 BET1 ALOX5 HS1BP3 MRPS6 RNMT KIF13B PIH1D1 CKMT2 VTI1B RAB4A NFYB IPO8 RAB9A RAB25 STK39 MAP2K2 ACSF3 FBXO2 SH3BP1 PLIN2 HCK FXR2 MRPS23 AGO1 RFTN1 FNBP1L COMMD10 CPN1 NUDT2 CNOT1 UBE2B SNF8 IL18 GAK PPP1R9B ARHGAP4 TP53RK FBP2 TOMM5 AOX1 SDF4 AP1M2 SDHD HSPA4L LRBA EIF2B3 VPS45 UBE2G1 CDC42BPB KYNU LSM14A TBC1D5 GNL3 RHOT1 CPNE2 MAP2K4 GSTZ1 ITSN1 ATAD1 EPX PARP4 SNX27 CASP8 CSTF3 RABEP2 RETREG3 SEC11C PDXP DNAJB6 DTNA TGM1 CHL1 KRR1 TAPBPL PKN2 UBA7 PPP2R5A AGTRAP EPS8L1 RCOR1 MAP3K20 SFRP2 HDDC3 COQ5 CD55 CORO7-PAM16 CDH6 VRK1 MEST PHLDB1 AKT1 URM1 CDKN2AIP PLCB3 HMGA2 RPIA ANXA9 ATPAF1 ASMTL XPO5 MYO1E ARIH1 SUMF1 NTMT1 NCF1 MKI67 IFIT2 DDX50 AKR1C1 PYHIN1 NAA10 HIKESHI ITGB3 S100A2 LARP7 INPP1 KLC4 VPS13C POF1B SPCS1 AKAP13 IER3IP1 RING1 ENY2 BLOC1S4 NDUFA7 LTBP4 IGFBP3 SRA1 PTCD3 SCYL2 VCPIP1 FUCA1 VPS37C DHX36 CD209 SERPINB8 CDH13 STK3 STIM1 CPSF1 ALDH1L2 NOMO3 TBC1D2B TBXAS1 CFD HLA-G POLR2B IFI30 SLC2A3 NCK2 DIS3 ARHGAP25 LTBP1 BCS1L ERGIC3 CGN HIGD2A PARVG GFPT2 LCLAT1 PARP14 WBP11 DNM1 BPI SDC1 COMMD1 NELFA GNPNAT1 ELMO2 MRPS22 CPSF2 VAV2 KRT80 CLPTM1L PBX1 PDGFRB VAMP7 MYEF2 DTD1 ACP2 ABHD16A CYGB EIF2D WTAP DNAJC10 RNASE3 TUBG1 LYPLAL1 ACADSB CD38 GBF1 UNC93B1 DAP3 LPCAT1 UTP18 RAP2A SKIC2 RUSF1 ACOT2 NUP58
Column: 41416_2024_2894_MOESM9_ESM.xlsx-S2C_1024_genes-Symbol

Genes (1375): MUC1 RNASE6 HS3ST1 WT1 GUCY1B1 PMEPA1 JCAD CLEC14A CNN1 CDC42EP5 NES IGFBP3 PGF PREX2 CLEC2B ETS2 NPDC1 TREM1 SLC7A7 TIMP2 WNT2 RNASE2 H2AX HMGA1 LGR5 WAS RARRES2 MZB1 TCEA3 NPTX2 POU2AF1 HEG1 PLPP1 PLPP4 SRPX GPR34 MUC16 TRPC6 PDGFRA S100A13 TMPRSS3 FOXP3 SLA MYBL2 LAMC3 FCN3 PECAM1 BIK ANTXR1 CH25H MAF TUBB MT-ND6 AK4 KLK6 FGF18 XBP1 ACTG2 AKAP19 GAL3ST4 PERP NCF2 CGN KCNE4 APCDD1 ARHGDIB CLEC12A NOS3 BATF EBF1 CXCL12 MGP LRG1 HLA-DRA GZMB BACE2 TWIST1 FGR LAPTM4B THY1 ZNF331 VWA1 RASL11A MAL2 PTHLH ADAMDEC1 MECOM RPL39L EDIL3 MFAP2 PCSK5 DUSP5 RBP1 PDE1A SLCO2A1 AIF1 PTAFR ICAM1 GPSM3 SH2D1B TIMP3 KRT7 DDIT4 UPP1 MARCO FAM81B IRF1 PNP SUGCT RHEX CD74 ISLR PSAP CD79A MAFB CDA CSRP2 TNFRSF9 NREP PODN H2BC12 GJD3 TBX3 FOSB H1-2 CTXN1 HLA-DPB1 LRRC32 CD86 GJA4 CERCAM PRDM12 DNAJB1 ADIRF TMEM255B OLFML2B H2AC11 FCGR3A CDCA5 ANKRD22 PRKG1 MYCT1 PYCARD CSF3R FAM110D TNFSF14 CRYAB CHI3L1 CALD1 TIPE1 LAIR2 GADD45B UPK3B IRF8 CLDN7 FCGR2A ASS1 PLK2 THBS2 NNMT THBS1 AKAP12 KDR VWF MXRA5 CTSW CMKLR1 PLEKHO1 OCIAD2 SMIM22 PLD4 RNASE1 LILRA5 ALOX5 SRPX2 GPR84 GZMK RETN THSD4 NEDD9 NR4A3 TFEC CLU MDK FKBP11 BAG3 FLT4 S100A9 MMP21 APBB1IP SLC39A8 SELPLG TSC22D3 CD84 ALDOA SPARCL1 HTRA1 CORO1A SLC11A1 ANPEP CKAP4 EPS8 MGAT4A NHERF2 VMO1 ACKR4 RSPH1 KLK11 KYNU CITED4 CD83 EGR1 FILIP1L BNIP3 COL12A1 SLC40A1 HES1 GRB7 FBLN1 AHNAK2 GPM6B APOD PDZK1IP1 EPS8L1 COL1A2 ITGBL1 CYP27A1 TYMS KLF2 EIF4EBP1 TSPAN13 TNFSF13B TUBA1B MXRA8 PTN BIRC5 APOC1 SLC31A2 H2AC25 IFIH1 MKI67 CCNB1 S100B LAMC1 HLA-B SDF2L1 H2AC6 BMP4 LRP11 SECTM1 ITGA6 TNC LMNB1 NR4A1 CKS1B VEGFA NKG7 RGS16 CD8B SOD2 EGLN3 ETV4 FLT1 LMCD1 CD200 PLS3 ANO1 COPZ2 AOAH TIPE2 LOXL2 SERPING1 TNFRSF4 GGTA1 PLPP3 MMP23B PHLDA2 FAM20A TNFRSF12A TNFRSF18 EPAS1 HSPG2 SLAMF8 TIE1 TSPAN7 EMILIN1 ASPN ISG15 CXCL14 GPRC5C LHX6 PIERCE1 TFPI2 ESAM ETS1 ZEB2 TCF4 CD8A DLL4 PAX8 CD68 GPR25 NUAK1 CD7 SELENOM INHBA AFAP1L1 HMCN1 COL5A1 SLC44A4 HK2 STEAP4 ENPEP LAMA4 EPSTI1 HAVCR2 TNFAIP3 CCDC102B HEYL BDKRB2 C1S SHANK3 SLAMF7 IL32 KLF10 PLOD2 NCF1 DDIT3 CD163 CD3D ITGA3 LAMB1 CHRNA1 CCDC80 COX7A1 EXOC3L2 CLDN5 CFAP144 ABI3 HLA-DRB1 CCL2 HLA-DMB CD248 CCL21 CPE GIMAP4 GLT8D2 EZR FNDC1 MNS1 HAS2 RGS4 CDC20 RAD21 MT1H RND3 HPN CAV2 H1-0 CFH DNAJB11 COL6A1 CD52 CDH5 CXCR6 EFEMP2 GIMAP7 ALPL KLRD1 MT2A LILRB2 TEKT2 BIRC3 GUCY1A2 SOD3 AGRN TYMP AURKA CCDC34 PDLIM3 CLGN LSR JSRP1 NSG1 LILRB4 HLA-DPA1 EHD2 HOXD10 S100A8 PTPRB NCAPD2 EPCAM NBL1 DUSP21 ZNF683 IGFBP2 TOP2A FCGR2C APLN DNAJB13 PEG10 CXCL2 ADGRE2 FBLIM1 MT1X PSRC1 CAVIN1 CYGB SLPI SPAG4 ADGRF5 IFNG NOSTRIN TGM2 LTBP2 TMIGD2 IFIT1 ITGA5 S1PR1 ADM TP53I11 B2M IFI27 MFAP4 ENPP2 RGS1 CTSK FBLN2 ADAP2 GPR183 CETP VCAM1 PCDH18 FILIP1 COL6A2 ID1 LSAMP CCR1 KCNMA1 POSTN CD53 CFB KCNJ8 DNALI1 VCAN SPINT2 ARHGAP29 EMP3 KIT EPPK1 CKS2 RASD1 RASL12 HIGD1B SULF2 PDCD1 IL1RN CLEC7A CAV1 KIF22 CD47 ANGPT1 SPP1 GJB2 CCNA1 ADGRL4 NCOR2 TASL PHGDH APOA1 NOTCH3 MCM7 DUSP11 LIMD2 C1QB ABLIM1 NRP2 ADAM8 CALCRL TWIST2 SYTL2 C20orf204 FCGR2B BTG2 MYLK TIMP1 FPR3 PMAIP1 BCL3 PDLIM4 VIM FAM167B SPINT1 PLAT RBP7 NFKBIA CLEC10A SLC37A2 MMRN2 NRP1 PLAUR FLNB TEK EPB41L3 SMOC2 LY86 ID2 CIMAP3 TMT1B LYPD1 CLEC3B ABCG2 CDH11 CRACR2B SPON2 ECM1 ESR1 ACTA2 GABRD TMEM176A P2RX1 IRF4 C1QTNF1 AGR2 CD14 PLVAP JUN PIM2 H2AZ1 HSPA1B HSPA6 TNFSF13 COL16A1 KRT86 PHLDB2 BEX3 CD24 DAB2 GEM CREB3L1 CCL23 PLEK PRSS8 PROK2 SERPINE1 CRIM1 GNLY GBP4 CD82 ASRGL1 UBE2S PLPP2 KIF20B MATK TUBA1A TNFSF10 MCM3 CD34 MSC NFIB STXBP6 IFITM1 MEOX1 SNAI2 LSP1 PRSS23 LAMB3 AVPR1A CDCA8 CENPW SYNPO2 RAB11FIP1 CCL8 CD28 CTSC MFGE8 RGS12 SFRP4 DKK3 TPM2 CST7 PLIN2 IL1R1 CCL3L1 CTSL TMEM231 CCL4L2 COL15A1 TMEM119 CSF1R KLK10 FERMT3 ANGPTL2 PAMR1 CITED2 LTB FOXS1 SNX10 EFNA1 PLEK2 TNFAIP2 PDGFB CD38 COL6A3 LAMP5 GJC1 PALMD KIF26B TUBA4A PDLIM1 FOXJ1 EREG ARHGAP18 WFDC2 IL18 CLDN16 PRELP UNC5B PLAAT2 MSMO1 OASL GGH CLIC3 TSC22D1 RGS21 LMOD1 HCLS1 SDS HAMP SCGB2A1 PLXDC1 VEGFC COXFA4L3 RASSF4 TPM1 COTL1 PRSS2 LYZ C3orf80 AQP9 ITGAX RIGI FKBP10 RCN3 IL18BP GBP1 SOX4 FBXO2 PPP1R15A PPP1R14A PLAAT4 EDNRA KRT81 FSCN1 FOLR3 FRZB CCNB2 PLXDC2 SDC1 CENPM IDO1 PCDH12 MMP9 MMP2 CD3E SDC4 S100A6 XCL1 S100A12 CLMP FXYD3 P2RY6 DERL3 LGALS1 CXADR KPNA2 MMP28 AP1M2 CLDN10 BCL6B CCL7 CYTIP SPOCK2 CNN3 MYO1B ACKR1 ENC1 MX1 CNTN1 SCNN1A S100A4 ACE SIGLEC10 CHIT1 HLA-DQB1 EGFL7 PLPPR4 ABCA1 TGFB1I1 CD93 TROAP HMGN2 VTCN1 KCNK1 FSTL1 MS4A7 WARS1 C11orf96 PTPRF C1QA SERPINH1 CD96 MSLN KCNMB1 MME MYL9 BMP7 KRT18 DUSP12 COL10A1 KRT23 LAT2 CCDC3 TSPAN1 S100A14 ITGA2B SLC2A1 GLRX ADAMTS5 HMGB3 C5AR1 TMEM233 CLEC4E RRM2 TXNDC5 AIF1L CD2 ADAMTS2 IL1B BGN LCP2 STC2 CXCL1 NTM IMPG2 CD44 CPXM2 CCN4 MYH14 IFIT3 ITGA11 TFPI FASLG ANXA3 FAM162B LTA ADAMTS4 CD40 PLAU SLCO2B1 PTGS1 AQP5 IFIT2 SPON1 SAMSN1 PODXL HBEGF LDLRAD1 CHL1 MGLL LTBP1 DIPK2B ISG20 SQLE FCN1 FRMD6 MMP19 JCHAIN ITGA4 PALLD ACP5 MRC1 CTSB HSPA1A ATF5 MPP1 AQP3 CDH13 KCNJ2 ITGA1 APLNR CALHM6 DHCR24 GPX3 CAVIN2 SOX18 SERPINA1 LRP1 TRAF1 VSIG4 MPEG1 HBB HSPA2 CCL22 IL4I1 NOTCH4 DMKN DUSP1 TENT5C IGSF6 TMEM158 SFRP1 GUCY1A1 NUPR1 CDT1 ALDH1A1 NR2F2 NEURL1B CD37 UACA CHAC1 SIGLEC1 TIGIT NMU DNAAF1 VSTM4 WNT5A NR4A2 ERG ANXA1 ITGB8 PRRX1 ARL4C IFT172 CAPS TK1 CCN1 IL2RB CST3 COL14A1 AEBP1 MMP1 HOPX SRGN TMEM176B CXCL16 TUBB4B VAMP5 SCIN BCAT1 PSENEN RAMP2 MAD2L1 CKLF SLC26A2 SGK1 TPX2 INSR HCAR3 EDN1 STC1 TBXAS1 HOXD1 HTRA3 TLR2 LOX SELENBP1 CCL4 FCGRT TMEM88 TYROBP LPAR3 ICOS LHFPL2 SPHK1 RGS2 PARD6B RARRES1 MCM2 MMP14 TNFSF9 CFAP276 PTP4A3 LAMC2 CRIP2 ASCL2 KLF4 C1orf54 SNCG ACKR3 NR2F1 ALOX5AP CENPF H1-4 PDPN ADAM15 FBP1 CTSS ACVRL1 EYA2 H4C3 LILRB1 ADAMTS1 PLLP SOX7 LAMA5 DYNC2I2 SERPINI1 KLRB1 LAIR1 SLC34A2 PPP1R1B NLRP3 TMPRSS4 CLDN6 TM4SF1 CDH1 ERRFI1 COL5A2 CEBPD MT1M JAG1 PLAC8 MND1 STMN1 SAT1 FN1 OSM TNNT1 RGL4 HMOX1 SFN PTGER3 SIGLEC9 TNFRSF1B SERPINF1 CYTL1 RCAN2 RGCC TNFRSF21 MNDA CTSD GGT5 PMP22 SAA1 GAS1 UCHL1 GBP5 RAC2 SOX17 C3 DLC1 CCND1 CDK1 GFPT2 C2CD4B LCN2 GNG11 EFHD1 IGFBP5 TNFRSF13B CXCR4 CD72 CSF1 ITIH5 MLF1 VASN ESM1 CD300E SIT1 NCKAP1L RHOBTB3 NPL CXCL11 TSPAN12 DKK2 CX3CL1 UCP2 COL7A1 CDCA3 GZMM CD36 ITM2C IFI30 HCAR2 CRABP2 CLEC5A F13A1 NPW HLA-DOA APOL1 ASF1B S100A1 TUBA1C MS4A6A DUSP2 C1QTNF5 HPGD CFAP126 ZNF385A OLFML2A LST1 CCR7 GYPC JAML TNFAIP6 KRT8 IGFBP4 GATM KIFC1 CD4 KLK7 ERBB3 PLTP RSAD2 SMC4 CPXM1 OLFML3 NQO1 MATN2 SVIL ADAMTS9 ELF3 ELN GAS6 COL8A1 CCL5 CSF2RA DHRS3 COLEC12 CSPG4 TPPP3 GRN PLAAT3 GREM1 RAB42 PKIB TINAGL1 DSP COL4A1 ITM2A ZFP36 NRN1 SH2D2A ST14 SPRY4 BATF3 CA2 KRT19 LAMP3 HLA-DQA1 HLA-DMA CYBB CAMK2N1 MAP3K7CL FYB1 CPM OLR1 GZMH NCF4 DUSP4 PDGFRB FMNL2 CDKN2D GLUL PLAC9 CCL11 SPI1 GZMA TIFAB LXN RHOB SAMHD1 SERPINE2 CCNE1 KCNK15 MT1E BASP1 SPA17 TREM2 BCAM CENPK P4HA2 TM4SF18 MORN2 MAL SH2D1A LTC4S SEMA3G SLC16A3 THSD7A PILRA TBX2 TXNIP FMOD G0S2 FOLH1 FJX1 C19orf33 CDKN2A ADAM12 IER3 ZWINT MARCKS MOXD1 MSR1 A2M IL2RA GMFG DUSP6 LY96 OAS1 IL3RA CD70 ERBB4 PRDM11 NDN SDC2 HERPUD1 AQP1 CFD PIEZO2 FPR1 NEXN GPNMB ROBO4 RNF130 ITGA8 CHN1 STEAP1 RNASE11 COL4A2 SELENOP NT5E SLIT3 FOXM1 C1QC SOCS1 FBLN5 LAPTM5 CDH2 PTTG1 UBE2T COXFA4L2 DYSF COL5A3 HLA-DRB5 ARHGEF15 CCL3 LMO2 PLXND1 EMP1 NDRG1 LCP1 IFI44L H1-3 C1R FHL2 STAT1 MEST EMCN C3AR1 CD300A PHLDA1 EGFL6 CAPG NFKBIZ CD48 NID1 RGS3 FCER1G ADGRG1 SELL TDO2 PRF1 DCDC2 DPYSL3 CTSH DOK5 CTLA4 ANP32E CDKN1C TGFBI LAG3 DDR1 GRIA2 SAMD11 CLDN4 RAB31 FAT1 ADAMTS12 GCHFR PTPRC NECTIN4 DAPL1 GLIPR1 HP AREG FCGR1A GMNN NPNT EXOC3L1 GPR4 MS4A4A PHF19 SLC2A3 GJA1 ENG NR1H3 MCM4 RAMP3 RNASET2 APOE LURAP1L IRAG1 PPIC FOS ITGA2 PNOC PRDM1 CILP DCN STAB1 ITGB2 FBN1 HMGB2 LGALS2 GJA5 HCK CD9 HOXD9 EPHA2 TAGLN PTGDS CDKN1A CXCR3 SPTBN1 WNT7A EFNB2 MMP7 IGFBP7 FHL1 DEPP1 PRAME FAP CYP4B1 EVL PCOLCE CD69 C12orf75 PXDN PPP1R16A ANKRD37 LDB2 KLK5 KLK8 C1orf162 EGFLAM PI3 LEMD1 CTSZ ICAM2 S100A2 TMEM106C CD247 UBE2C CD27 NRARP MFAP5 CRTAM HES4 CPVL EBI3 MEF2C CD300C SULF1 CXCL3 WFDC1 LCK GPC3 FXYD5 ANGPT2 LRRC23 KRT17 IL7R LGMN CRISPLD2 CKB LOXL1 JPT1 EFEMP1 BCL2A1 PDGFD GLI3 FGL2 SPARC CEP55 GADD45A MMP11 LIPA ATF3 KCNN4 P3H2 IGFBP6 XCL2 SEMA3B RGS11 FABP5 SPRY1 F2R PLA2G7 MAP1A GPR65 PSAT1 PCDH17 S100A16 AMOTL2 ZEB1 CTHRC1 CD3G IFI6 CLDN3 LRRC25 CCN2 TCIM NIBAN1 TESC MYH11 TMEM98 MX2 SCGB1D2 FTL HCST LBH TNF GADD45G LHFPL6 NUAK2 HSPA5 H4C8 CSTA PDGFRL COL18A1 MT1F COL3A1 FOLR2 TMEM204 S100A10 PRKCI OLFM2 KRTCAP3 NR5A2 H2BC9 CD5 JUP IER2 MYCL FOLR1 PDE4B CYYR1 HECW2 RGS5 ECT2 IFT22 MAP1B CP TPD52L1 NID2 NCR3 ID4 CXCL10 ID3 KIF9 NPR1 COL1A1
Column: 41416_2024_2894_MOESM10_ESM.xlsx-S3B_celltype_signatures-Unnamed_0

Genes (1358): CSPG4 MCM7 COL6A1 CILP PAMR1 FOXP3 CCL7 ATF3 SIGLEC10 EFEMP1 CD163 LILRA5 SIT1 PDPN NID2 FHL2 WT1 RAD21 MAL SULF2 EXOC3L2 LTBP2 ANXA1 DYSF CYGB SERPINI1 HSPA6 UPP1 LAMA4 COX7A1 LAMP5 POU2AF1 FBXO2 EGR1 VSTM4 INSR DPYSL3 FOLH1 NR1H3 UBE2S TMEM106C AQP5 CXCR6 P4HA2 TSPAN13 RGCC AGRN CCN4 CHIT1 GGTA1 HEG1 GBP5 PPP1R14A VMO1 CD300C MMP14 PMEPA1 CYTL1 IL32 IER2 THY1 GPSM3 SLC2A1 JAML PPP1R1B SFRP1 MFGE8 GLI3 FGF18 PI3 ITGA6 HCST ELF3 S100A8 LAMC1 KRT19 GJA4 HLA-DRB1 PLIN2 CFD FRZB CKAP4 RNASE1 B2M HES4 PPP1R16A AQP3 MDK LCN2 STEAP4 CXCR4 LCK SELENBP1 PDE4B NPNT ARHGEF15 STMN1 TYMS LMO2 PRRX1 CDCA3 H1-0 PSRC1 CD70 AVPR1A GGH MNS1 CSF1 FXYD3 WNT5A CCL11 PLPP2 CLDN4 JUP NOSTRIN HAMP MRC1 SDS CNTN1 CTSW VEGFC S100A10 CLDN16 S100A12 CPXM2 PTPRC ALDH1A1 UBE2T SEMA3G FCGR2C PRSS8 SUGCT APCDD1 TRPC6 ANPEP CD96 GPX3 CKS1B HLA-DOA LOX TWIST1 MSLN KLRD1 EBF1 MEF2C FBLIM1 SPP1 S100A4 CCND1 JAG1 TNFSF13B GBP1 ADGRL4 NRN1 LAIR2 CCL23 ZNF331 LYPD1 FBLN5 WFDC2 GZMH GZMK TMPRSS4 CLDN10 COL6A2 PDGFRL CXCR3 ASF1B BIRC3 ACKR3 TIE1 APLNR CDKN2A EVL TRAF1 CSRP2 NT5E STAB1 SLC31A2 GADD45A ANO1 FOXJ1 GMNN NUAK1 H1-4 ROBO4 ZNF683 RAB31 ETS2 THSD4 CD44 PLAAT4 C2CD4B FNDC1 ARL4C NPW CCL8 TSPAN1 FAM110D HLA-DRA VCAM1 FAP WNT2 OLFML3 BIK ANTXR1 AIF1 SAMHD1 EFEMP2 MS4A4A TREM2 HPN FCGR3A LHX6 HSPA1B GFPT2 POSTN LBH GLRX NRP1 HECW2 MSMO1 CXCL2 SOCS1 FTL ADAMTS4 OASL HLA-DMA CCN1 CLEC7A SECTM1 IMPG2 COL5A3 LMCD1 XCL2 CTHRC1 RBP1 TGFBI COL8A1 SELENOM TNFSF10 CHL1 GABRD TSPAN7 P2RY6 CITED2 STXBP6 SLAMF8 MATK KLK8 CXADR NCF1 PCDH17 LRP1 ETS1 ERG FXYD5 KLF4 CYP27A1 TBXAS1 ITGA2 H2BC12 RHOB H4C3 PTTG1 CKB DUSP4 APOE CD2 TDO2 CDK1 S1PR1 ANP32E ABCG2 ITGA5 TNFRSF1B DUSP6 CDCA8 COL5A1 EFHD1 CKS2 MMP1 OAS1 NCR3 PHLDA2 CD37 PRAME COTL1 PLPP1 MEST RGS16 GAL3ST4 BATF ITGA11 VASN NHERF2 CA2 TEKT2 PDGFRB PARD6B EBI3 DLL4 TFPI2 ACTA2 DCDC2 NR2F2 H1-2 C1orf54 SYTL2 ITGB8 COL3A1 PLAC8 HAVCR2 ACTG2 LAMB1 FAM20A ADAM8 AGR2 ITGA1 CSF1R EPPK1 ARHGAP18 CDH5 CAVIN2 SDC4 S100A6 LURAP1L SLA TNF STC2 MORN2 MT1H CD38 NIBAN1 LTBP1 ACP5 MFAP4 BAG3 MMRN2 GPC3 PDLIM4 SELPLG CX3CL1 CORO1A CD300E ETV4 NCAPD2 CDH13 LILRB4 PLPPR4 NPDC1 WAS CFH PLTP MCM4 TWIST2 C12orf75 EDN1 CDC20 TNFAIP2 LGR5 PTP4A3 CEBPD SEMA3B SLC34A2 RNASE6 GATM FBN1 TYROBP NRP2 RSPH1 ITGA4 DOK5 RND3 DHRS3 MGLL CCL3 CD83 CDH11 RAMP2 CD47 SOD2 DNALI1 KCNJ8 GREM1 AEBP1 DNAAF1 GUCY1A1 DUSP5 EPAS1 TPPP3 KRT7 GPRC5C SLC40A1 LAMP3 LTC4S CD8B MZB1 KCNJ2 JUN MT1E ITGAX JPT1 ENPP2 HS3ST1 AURKA APOA1 PHLDA1 CXCL1 SCNN1A RGL4 HOPX IRF4 MMP11 NKG7 UCP2 CST7 RRM2 ITGA3 IGFBP5 CTSK ERBB4 FCER1G KDR SPON2 MATN2 S100A14 GNG11 HCAR3 IFNG TGM2 S100B LAIR1 CYP4B1 MYCL SDC1 SLC39A8 SQLE DDIT3 SERPING1 H2AZ1 KCNK1 H2AC11 HSPA1A RASD1 UNC5B AP1M2 SGK1 RARRES1 RHEX SLC26A2 CD3G IFIH1 OCIAD2 SHANK3 TFEC ALDOA PTAFR EMILIN1 FOLR2 IER3 NPTX2 PTN FPR3 PLPP4 IRAG1 FKBP11 BASP1 BMP4 PLAAT2 CLEC3B CTSH TSPAN12 IL1R1 PRKCI IFI44L LAMB3 LDLRAD1 SPAG4 NOTCH4 NFKBIA ACKR1 RBP7 FOXM1 NCF4 IGFBP4 NFKBIZ IL1B JCAD IFI30 MME ADGRE2 CD3D CTXN1 KIT S100A9 DKK3 TMEM204 BCL2A1 MX2 ACE ANGPT1 PRSS23 ISLR CD40 SPOCK2 CFAP144 CLDN7 CD86 HOXD10 C1orf162 ELN LCP2 P3H2 MYBL2 ESAM CLGN GLIPR1 LHFPL2 TUBB4B PPIC LPAR3 FJX1 TUBB SCIN MAL2 TNFSF14 TIMP1 EZR PDGFD SAMSN1 HES1 SRPX2 CCDC80 HOXD9 IFT172 CCN2 IL2RB BMP7 HMOX1 SERPINE1 MT1F WARS1 ADIRF KRT18 GCHFR CD5 TM4SF1 FGR SH2D1A GMFG GADD45G HMGA1 CGN CKLF FYB1 VWA1 MAFB EFNB2 BNIP3 PSAP HBB CHAC1 FOLR1 UCHL1 STC1 CLU EFNA1 RETN FAM81B GPR34 NR4A1 PTHLH C11orf96 SPRY1 ID4 APOD PDCD1 AK4 SULF1 SAT1 KIF20B TUBA1B CD79A HMGB2 CCNB1 FN1 FLT4 MS4A7 MMP7 PLAAT3 PKIB TMEM119 TMEM98 UPK3B GPR65 CD69 FOSB PALMD ASPN TBX2 CDH1 TNFRSF18 CLEC14A LRRC32 SMIM22 CTSC CENPM FGL2 CXCL3 SERPINH1 ZFP36 SLC7A7 CXCL16 GZMM AKAP12 ANGPTL2 TM4SF18 NOTCH3 CRYAB C19orf33 GUCY1A2 CCL5 ID1 FBP1 CD82 ICOS KLK10 SDC2 FOLR3 C3AR1 PHF19 TXNIP MPP1 PLEK2 PTGDS KCNK15 HPGD FOXS1 ALOX5AP HLA-B DEPP1 PAX8 HMGN2 GIMAP7 LXN TNFAIP3 TBX3 NTM MT1X CEP55 TESC CD24 TMIGD2 CAPS SIGLEC1 SELENOP TMT1B COL12A1 KCNE4 BCL6B CD300A IL3RA THSD7A PDZK1IP1 C3orf80 MX1 GJA1 CD48 SDF2L1 RAB42 TMEM255B COL6A3 TNFRSF4 S100A16 FLT1 CCDC102B IFIT1 PREX2 SPINT1 MT2A ZWINT SPINT2 DSP LAT2 BDKRB2 AQP1 ITGB2 FSCN1 DUSP1 ADAMTS1 IGFBP3 PRDM1 MUC1 EIF4EBP1 CSF2RA COPZ2 RGS5 FMNL2 CAPG IL7R IFI6 HERPUD1 GPR183 TOP2A PCDH18 SLC37A2 FCN1 KRT23 MGP PHGDH PMAIP1 NDN ANGPT2 ZNF385A APOC1 SLC2A3 ATF5 KCNMB1 RIGI PGF A2M SOD3 TXNDC5 HIGD1B MGAT4A IGFBP6 CMKLR1 NCKAP1L LGMN FCGR2B CAV1 HCLS1 SNCG DLC1 FCGR1A CXCL10 MYL9 NR4A2 SLCO2A1 ENG CCNB2 BGN VWF CDA GZMB PLEK RAMP3 VEGFA ID3 COL14A1 CLEC4E IGFBP7 HBEGF PLAT CTSD SAMD11 RNASET2 GPR84 COL4A1 TNFRSF21 FILIP1L KCNN4 LAMA5 CDT1 DNAJB13 RARRES2 KLK7 VSIG4 CXCL12 ARHGAP29 RAB11FIP1 CD247 CYYR1 IRF8 KIFC1 FILIP1 LRRC23 TMPRSS3 GPR25 COL18A1 PDGFRA PCSK5 MMP23B OLFML2A CTSB CD74 SNAI2 CENPF PRF1 KPNA2 SOX7 INHBA AREG RGS4 TPD52L1 NDRG1 COL1A2 TMEM176B EHD2 HAS2 TNFSF13 ZEB2 LSR RGS1 CD53 HSPA5 NEURL1B SYNPO2 MECOM IL4I1 TIPE1 CTSZ VIM C1QC TIGIT HK2 MMP28 DIPK2B STEAP1 SCGB2A1 ECM1 FCGR2A JSRP1 ADM ASCL2 ENC1 MEOX1 C20orf204 FSTL1 CRIM1 MAD2L1 MCM3 CFAP126 TLR2 PLOD2 GJB2 MFAP2 ADAM15 CDC42EP5 RGS3 CAV2 TMEM158 PRKG1 COL15A1 MYO1B TFPI SPRY4 ADGRF5 IFI27 EPB41L3 RASSF4 GNLY BATF3 ERRFI1 RNASE2 JCHAIN MXRA5 GJC1 TMEM88 IFITM1 MYCT1 EGFL7 TPM2 MT1M GLUL NRARP OLR1 NNMT CCL2 NREP KLK5 MARCO MNDA BCAM CDH2 SAA1 EYA2 GAS6 TSC22D1 MS4A6A IL18 CDKN1C CREB3L1 DHCR24 TIFAB COL4A2 NES ANKRD22 NPR1 FPR1 TAGLN PDE1A FAT1 CCL4L2 EPS8 ICAM1 H2AX MMP9 OSM CD4 CLDN3 CD248 CSF3R MSC NBL1 CHN1 KRTCAP3 PIEZO2 SOX18 RAC2 LHFPL6 SOX4 PLS3 DERL3 PERP PXDN PROK2 HTRA3 ACKR4 OLFM2 PODN ABLIM1 CCR7 LYZ TASL ADAM12 ADAMTS2 NMU IFIT2 KCNMA1 G0S2 H2BC9 ITGA8 LSP1 TCEA3 AKAP19 PLEKHO1 FHL1 TCIM RCAN2 PSENEN MCM2 ENPEP GPR4 LY96 LAMC2 HSPA2 CDKN1A TUBA1A PCDH12 IDO1 BCL3 NSG1 HLA-DMB HTRA1 LTB CD200 ABCA1 GAS1 CD9 VTCN1 IL18BP HEYL EREG CTSS KRT81 CLEC5A TMEM233 LOXL1 NEDD9 ANXA3 ALOX5 LGALS2 TINAGL1 P2RX1 TIMP3 NECTIN4 LTA ITM2A TROAP PTGS1 CFB NUPR1 F2R MFAP5 CCNA1 STAT1 CERCAM PALLD NEXN F13A1 DAB2 CDKN2D KRT17 THBS2 CNN3 SFRP4 CLIC3 TMEM176A VAMP5 CCL22 H2AC6 LEMD1 ZEB1 PLK2 COL10A1 CD84 NR4A3 BTG2 ERBB3 CRIP2 TYMP RGS2 BCAT1 CLMP RNF130 EMCN LRRC25 CP EPHA2 CD7 CPVL PILRA KLF10 NID1 SCGB1D2 DDR1 MT-ND6 CHRNA1 DAPL1 KYNU FASLG PLVAP CPE FLNB SERPINF1 GUCY1B1 LMOD1 CCR1 LOXL2 VCAN AHNAK2 ISG15 COL1A1 CLEC2B CCL4 EPSTI1 SIGLEC9 GJA5 SPTBN1 CIMAP3 CLEC10A EPS8L1 FBLN1 PLAUR KIF26B SPI1 GRIA2 MMP19 C1S SPA17 LILRB2 BACE2 HLA-DRB5 TMEM231 TNC ASS1 SMOC2 CTSL FOS PIERCE1 TP53I11 AFAP1L1 PLXND1 CRABP2 NLRP3 CSTA LIPA CXCL14 C3 CD8A FCGRT FRMD6 MAP1A COXFA4L2 TSC22D3 PYCARD C1QB CD34 SOX17 CITED4 MYH11 PNP TK1 C1QTNF1 SFN HP NOS3 CETP SNX10 SLC44A4 CRTAM CD72 TCF4 DNAJB1 LILRB1 CALHM6 HLA-DQB1 C5AR1 ID2 CYTIP RASL11A HMCN1 PSAT1 XCL1 FABP5 TNFAIP6 GRB7 PHLDB2 TNNT1 ITM2C ACVRL1 CD28 PDGFB CD68 APBB1IP TNFSF9 SELL EGFLAM FAM167B PIM2 SLAMF7 PNOC OLFML2B C1QTNF5 CD27 MKI67 EGLN3 ADAMTS12 KLK6 PLD4 SERPINA1 GLT8D2 CRACR2B ADGRG1 HLA-DPB1 PCOLCE MYH14 CCL3L1 PLXDC2 IL1RN CAMK2N1 EDNRA FAM162B AMOTL2 BIRC5 CD14 PTPRB HLA-DQA1 ASRGL1 TNFRSF9 PTGER3 PDLIM1 LRG1 LY86 RSAD2 COXFA4L3 WNT7A COL16A1 NQO1 TPX2 ITGBL1 MUC16 ADAP2 CD93 CPXM1 APOL1 SLC11A1 KLK11 CHI3L1 CD3E MND1 EMP3 GEM LGALS1 MAP1B ISG20 ESR1 GGT5 CCDC3 SLC16A3 AOAH KIF9 PRSS2 SPON1 KLRB1 TPM1 MAP3K7CL PMP22 IFIT3 CD36 CALCRL PEG10 PECAM1 AQP9 ICAM2 EMP1 SMC4 TGFB1I1 GYPC SRPX SPHK1 SLIT3 ITIH5 ST14 ANKRD37 UBE2C NFIB MAF COLEC12 EXOC3L1 CENPK FBLN2 LCP1 GRN GZMA KLF2 LAMC3 S100A1 TREM1 RHOBTB3 DMKN TIMP2 EDIL3 SPARCL1 PDLIM3 NR5A2 THBS1 MMP2 SERPINE2 HSPG2 CLDN6 HMGB3 IFT22 AIF1L FKBP10 GPNMB HLA-DPA1 CD52 PLPP3 HCAR2 CFAP276 GBP4 SH2D2A PPP1R15A ESM1 DYNC2I2 PODXL RASL12 EGFL6 TNFRSF12A KRT86 EPCAM CXCL11 CAVIN1 LMNB1 H1-3 ADAMTS5 FMOD LAPTM4B WFDC1 H2AC25 SH2D1B CTLA4 PRELP MOXD1 S100A13 C1QA FERMT3 C1R HCK LST1 BEX3 NCOR2 S100A2 GADD45B LSAMP CDCA5 CH25H COL5A2 GIMAP4 NPL TNFRSF13B MARCKS CCDC34 PLAC9 CYBB IGSF6 MYLK DKK2 TUBA1C LDB2 KRT8 MLF1 ADAMTS9 LAG3 CST3 CALD1 ADAMDEC1 IL2RA TENT5C KIF22 CPM MSR1 SLPI IGFBP2 GPM6B SPARC H4C8 CNN1 PLA2G7 SLCO2B1 NR2F1 UACA TUBA4A ABI3 ARHGDIB LAPTM5 LIMD2 DUSP2 PLXDC1 XBP1 MPEG1 TEK COL7A1 PLAU PTPRF MXRA8 ALPL SVIL IRF1 CLDN5 CCNE1 ECT2 RPL39L NUAK2 HOXD1 DCN SRGN CENPW TIPE2 NCF2 APLN RCN3 FCN3 DDIT4 CRISPLD2
Column: 41416_2024_2894_MOESM10_ESM.xlsx-S3B_celltype_signatures-gene

Paper: PMC11723995 (part 1 of 3)
